Source: Rummagene, which extracts columns of genes from supplementary tables. Genes are given as human symbols even where the study used another organism, and not in the table's order.

Genes (9): AFG2A, LYZL6, MEP1B, NOSTRIN, PKP4, RAB9A, TRANK1, XCL2, ZFP57
Column: 41540_2019_90_MOESM4_ESM.xlsx-BRCA_GeneSets-Unnamed_1160
Caption: of the data, the clusters of co-expression (subsequently referred to as modules, Supplemental Table **2**)  Supplemental Table 2

Genes (9): AFG2B, MAB21L2, MEPE, NOXA1, PLA2G3, RAB10, TRAT1, XCR1, ZIC1
Column: 41540_2019_90_MOESM4_ESM.xlsx-BRCA_GeneSets-Unnamed_1161
Caption: of the data, the clusters of co-expression (subsequently referred to as modules, Supplemental Table **2**)  Supplemental Table 2

Genes (7): MADCAM1, MGAM, NPAS1, PLA2G4F, RAB11A, SPG11, XIRP1
Column: 41540_2019_90_MOESM4_ESM.xlsx-BRCA_GeneSets-Unnamed_1162
Caption: of the data, the clusters of co-expression (subsequently referred to as modules, Supplemental Table **2**)  Supplemental Table 2

Genes (6): MAEL, MGAM2, NPDC1, PLAC8L1, RAB11FIP2, SPG21
Column: 41540_2019_90_MOESM4_ESM.xlsx-BRCA_GeneSets-Unnamed_1163
Caption: of the data, the clusters of co-expression (subsequently referred to as modules, Supplemental Table **2**)  Supplemental Table 2

Genes (8): MAGEA1, MGAT4C, NPFFR2, PLCD3, RAB18, SPPL2A, ZAP70, ZMYND15
Column: 41540_2019_90_MOESM4_ESM.xlsx-BRCA_GeneSets-Unnamed_1164
Caption: of the data, the clusters of co-expression (subsequently referred to as modules, Supplemental Table **2**)  Supplemental Table 2

Genes (7): MAGEA2, NPHP1, PLCD4, RAB21, SPPL3, ZBED2, ZNF22
Column: 41540_2019_90_MOESM4_ESM.xlsx-BRCA_GeneSets-Unnamed_1165
Caption: of the data, the clusters of co-expression (subsequently referred to as modules, Supplemental Table **2**)  Supplemental Table 2

Genes (8): MAGEA3, NPNT, PLCL1, RAB33B, SPTLC1, TREM1, ZBP1, ZNF185
Column: 41540_2019_90_MOESM4_ESM.xlsx-BRCA_GeneSets-Unnamed_1166
Caption: of the data, the clusters of co-expression (subsequently referred to as modules, Supplemental Table **2**)  Supplemental Table 2

Genes (8): MAGEA4, NPY1R, PLEKHA6, RAB40AL, SPTY2D1, TREM2, ZNF300, ZNF80
Column: 41540_2019_90_MOESM4_ESM.xlsx-BRCA_GeneSets-Unnamed_1167
Caption: of the data, the clusters of co-expression (subsequently referred to as modules, Supplemental Table **2**)  Supplemental Table 2

Genes (7): MAGEA6, MIP, NQO1, PLEKHH1, SQOR, ZNF101, ZNF334
Column: 41540_2019_90_MOESM4_ESM.xlsx-BRCA_GeneSets-Unnamed_1168
Caption: of the data, the clusters of co-expression (subsequently referred to as modules, Supplemental Table **2**)  Supplemental Table 2

Genes (7): MAGEA8, NR2E3, PLEKHS1, RABL3, SQSTM1, ZNF276, ZNF462
Column: 41540_2019_90_MOESM4_ESM.xlsx-BRCA_GeneSets-Unnamed_1169
Caption: of the data, the clusters of co-expression (subsequently referred to as modules, Supplemental Table **2**)  Supplemental Table 2

Genes (8): MAGEA9, NRIP1, PLIN5, RAD17, SRBD1, TRIB2, ZNF280B, ZNF488
Column: 41540_2019_90_MOESM4_ESM.xlsx-BRCA_GeneSets-Unnamed_1170
Caption: of the data, the clusters of co-expression (subsequently referred to as modules, Supplemental Table **2**)  Supplemental Table 2

Genes (7): NRIP3, PLK2, RAD23B, SREK1, TRIM5, ZNF502, ZNF683
Column: 41540_2019_90_MOESM4_ESM.xlsx-BRCA_GeneSets-Unnamed_1171
Caption: of the data, the clusters of co-expression (subsequently referred to as modules, Supplemental Table **2**)  Supplemental Table 2

Genes (7): NRXN3, PLPPR2, RAD50, SREK1IP1, TRIM21, ZNF521, ZNF804A
Column: 41540_2019_90_MOESM4_ESM.xlsx-BRCA_GeneSets-Unnamed_1172
Caption: of the data, the clusters of co-expression (subsequently referred to as modules, Supplemental Table **2**)  Supplemental Table 2

Genes (8): MAGEA11, NT5M, PLPPR3, RALB, SRFBP1, TRIM22, ZNF618, ZNF831
Column: 41540_2019_90_MOESM4_ESM.xlsx-BRCA_GeneSets-Unnamed_1173
Caption: of the data, the clusters of co-expression (subsequently referred to as modules, Supplemental Table **2**)  Supplemental Table 2

Genes (6): MAGEA12, MLANA, NTN4, PNPLA4, RANBP2, ZNF660
Column: 41540_2019_90_MOESM4_ESM.xlsx-BRCA_GeneSets-Unnamed_1174
Caption: of the data, the clusters of co-expression (subsequently referred to as modules, Supplemental Table **2**)  Supplemental Table 2

Genes (8): MAGEB2, MLN, NUDT12, POF1B, RANBP9, SRP14, TRPV2, ZNF662
Column: 41540_2019_90_MOESM4_ESM.xlsx-BRCA_GeneSets-Unnamed_1175
Caption: of the data, the clusters of co-expression (subsequently referred to as modules, Supplemental Table **2**)  Supplemental Table 2

Genes (7): MAGEB3, MLNR, NUDT16, POLD4, RAP1A, TSKS, ZNF711
Column: 41540_2019_90_MOESM4_ESM.xlsx-BRCA_GeneSets-Unnamed_1176
Caption: of the data, the clusters of co-expression (subsequently referred to as modules, Supplemental Table **2**)  Supplemental Table 2

Genes (6): MAGEB4, MMP8, POMGNT1, RAP1B, SRSF3, ZNF750
Column: 41540_2019_90_MOESM4_ESM.xlsx-BRCA_GeneSets-Unnamed_1177
Caption: of the data, the clusters of co-expression (subsequently referred to as modules, Supplemental Table **2**)  Supplemental Table 2

Genes (7): MAGEC1, MMP20, NUMA1, PON2, RAP1GDS1, TSPAN14, ZNF883
Column: 41540_2019_90_MOESM4_ESM.xlsx-BRCA_GeneSets-Unnamed_1178
Caption: of the data, the clusters of co-expression (subsequently referred to as modules, Supplemental Table **2**)  Supplemental Table 2

Genes (8): MAGEC2, MMP25, NUP214, PON3, RAP2C, SRSF10, TSPAN16, ZP1
Column: 41540_2019_90_MOESM4_ESM.xlsx-BRCA_GeneSets-Unnamed_1179
Caption: of the data, the clusters of co-expression (subsequently referred to as modules, Supplemental Table **2**)  Supplemental Table 2

Genes (6): MAGEC3, MMP26, NXNL2, POTEM, SRSF11, TSPAN32
Column: 41540_2019_90_MOESM4_ESM.xlsx-BRCA_GeneSets-Unnamed_1180
Caption: of the data, the clusters of co-expression (subsequently referred to as modules, Supplemental Table **2**)  Supplemental Table 2

Genes (6): MAP2K6, MMP27, NXPH1, RAPGEF6, SS18, TSPAN33
Column: 41540_2019_90_MOESM4_ESM.xlsx-BRCA_GeneSets-Unnamed_1181
Caption: of the data, the clusters of co-expression (subsequently referred to as modules, Supplemental Table **2**)  Supplemental Table 2

Genes (6): MAP3K19, MOBP, OCEL1, PPDPF, SSB, TTN
Column: 41540_2019_90_MOESM4_ESM.xlsx-BRCA_GeneSets-Unnamed_1182
Caption: of the data, the clusters of co-expression (subsequently referred to as modules, Supplemental Table **2**)  Supplemental Table 2

Genes (5): MAP7D3, MOG, OLFM1, PPM1H, SSBP1
Column: 41540_2019_90_MOESM4_ESM.xlsx-BRCA_GeneSets-Unnamed_1183
Caption: of the data, the clusters of co-expression (subsequently referred to as modules, Supplemental Table **2**)  Supplemental Table 2

Genes (5): MOGAT2, OSBPL6, PPM1J, SSBP2, TXK
Column: 41540_2019_90_MOESM4_ESM.xlsx-BRCA_GeneSets-Unnamed_1184
Caption: of the data, the clusters of co-expression (subsequently referred to as modules, Supplemental Table **2**)  Supplemental Table 2

Genes (7): ITPRID2, MAPK10, MORC1, OSBPL10, PPP1R3C, RARS1, TXNDC15
Column: 41540_2019_90_MOESM4_ESM.xlsx-BRCA_GeneSets-Unnamed_1185
Caption: of the data, the clusters of co-expression (subsequently referred to as modules, Supplemental Table **2**)  Supplemental Table 2

Genes (7): MAS1, MORN1, OSCP1, PPP1R26, RASA1, SSR3, TYMP
Column: 41540_2019_90_MOESM4_ESM.xlsx-BRCA_GeneSets-Unnamed_1186
Caption: of the data, the clusters of co-expression (subsequently referred to as modules, Supplemental Table **2**)  Supplemental Table 2

Genes (7): MASP1, MPIG6B, OTOGL, PPP1R36, RBAK, SSX2IP, TYROBP
Column: 41540_2019_90_MOESM4_ESM.xlsx-BRCA_GeneSets-Unnamed_1187
Caption: of the data, the clusters of co-expression (subsequently referred to as modules, Supplemental Table **2**)  Supplemental Table 2

Genes (7): MASP2, MPO, OTUD7B, PPP2R2C, RBBP4, ST7L, UBA7
Column: 41540_2019_90_MOESM4_ESM.xlsx-BRCA_GeneSets-Unnamed_1188
Caption: of the data, the clusters of co-expression (subsequently referred to as modules, Supplemental Table **2**)  Supplemental Table 2

Genes (6): MAT1A, MPP3, OVOL1, PPP4R4, STAG1, UBASH3A
Column: 41540_2019_90_MOESM4_ESM.xlsx-BRCA_GeneSets-Unnamed_1189
Caption: of the data, the clusters of co-expression (subsequently referred to as modules, Supplemental Table **2**)  Supplemental Table 2

Genes (7): MATN1, MPPED1, P2RX4, PREX1, RBM20, STAG2, UBD
Column: 41540_2019_90_MOESM4_ESM.xlsx-BRCA_GeneSets-Unnamed_1190
Caption: of the data, the clusters of co-expression (subsequently referred to as modules, Supplemental Table **2**)  Supplemental Table 2

Genes (7): MBD5, MROH7, P2RY2, PRKAA2, RBM22, STAR, UBE2L6
Column: 41540_2019_90_MOESM4_ESM.xlsx-BRCA_GeneSets-Unnamed_1191
Caption: of the data, the clusters of co-expression (subsequently referred to as modules, Supplemental Table **2**)  Supplemental Table 2

Genes (6): MBL2, MROH9, P4HTM, PRKAB1, STK31, UBTD1
Column: 41540_2019_90_MOESM4_ESM.xlsx-BRCA_GeneSets-Unnamed_1192
Caption: of the data, the clusters of co-expression (subsequently referred to as modules, Supplemental Table **2**)  Supplemental Table 2

Genes (6): MC1R, MRPL52, PAAF1, PRKAR2B, RBM43, STRAP
Column: 41540_2019_90_MOESM4_ESM.xlsx-BRCA_GeneSets-Unnamed_1193
Caption: of the data, the clusters of co-expression (subsequently referred to as modules, Supplemental Table **2**)  Supplemental Table 2

Genes (7): MC2R, MS4A3, PABPC1L, PRLR, RBM45, STT3B, UNC13D
Column: 41540_2019_90_MOESM4_ESM.xlsx-BRCA_GeneSets-Unnamed_1194
Caption: of the data, the clusters of co-expression (subsequently referred to as modules, Supplemental Table **2**)  Supplemental Table 2

Genes (7): MC4R, MS4A5, PAH, PRODH, RBMX2, STX12, UPB1
Column: 41540_2019_90_MOESM4_ESM.xlsx-BRCA_GeneSets-Unnamed_1195
Caption: of the data, the clusters of co-expression (subsequently referred to as modules, Supplemental Table **2**)  Supplemental Table 2

Genes (5): MC5R, MS4A12, PROM2, STXBP3, UTS2
Column: 41540_2019_90_MOESM4_ESM.xlsx-BRCA_GeneSets-Unnamed_1196
Caption: of the data, the clusters of co-expression (subsequently referred to as modules, Supplemental Table **2**)  Supplemental Table 2

Genes (7): MCF2, MSH4, PALM3, PRPF40B, RBSN, SUDS3, VAMP5
Column: 41540_2019_90_MOESM4_ESM.xlsx-BRCA_GeneSets-Unnamed_1197
Caption: of the data, the clusters of co-expression (subsequently referred to as modules, Supplemental Table **2**)  Supplemental Table 2

Genes (7): MCHR1, MSRA, PAN2, PRR15, RCHY1, SUMO1, VASH1
Column: 41540_2019_90_MOESM4_ESM.xlsx-BRCA_GeneSets-Unnamed_1198
Caption: of the data, the clusters of co-expression (subsequently referred to as modules, Supplemental Table **2**)  Supplemental Table 2

Genes (6): MCTP2, PAPOLB, PRR15L, RCN2, SUPT16H, VAV1
Column: 41540_2019_90_MOESM4_ESM.xlsx-BRCA_GeneSets-Unnamed_1199
Caption: of the data, the clusters of co-expression (subsequently referred to as modules, Supplemental Table **2**)  Supplemental Table 2

Genes (6): MED31, MT3, PARD6B, PRR36, SVIP, VCAM1
Column: 41540_2019_90_MOESM4_ESM.xlsx-BRCA_GeneSets-Unnamed_1200
Caption: of the data, the clusters of co-expression (subsequently referred to as modules, Supplemental Table **2**)  Supplemental Table 2

Genes (7): MEFV, MT4, PARP3, PRRG2, RECQL, SYF2, VMO1
Column: 41540_2019_90_MOESM4_ESM.xlsx-BRCA_GeneSets-Unnamed_1201
Caption: of the data, the clusters of co-expression (subsequently referred to as modules, Supplemental Table **2**)  Supplemental Table 2

Genes (7): MEP1A, MTAP, PATJ, PRRT2, REEP3, SYNJ1, VNN1
Column: 41540_2019_90_MOESM4_ESM.xlsx-BRCA_GeneSets-Unnamed_1202
Caption: of the data, the clusters of co-expression (subsequently referred to as modules, Supplemental Table **2**)  Supplemental Table 2

Genes (7): MEP1B, MTMR7, PATZ1, PRRT3, REEP5, TAF7, VNN2
Column: 41540_2019_90_MOESM4_ESM.xlsx-BRCA_GeneSets-Unnamed_1203
Caption: of the data, the clusters of co-expression (subsequently referred to as modules, Supplemental Table **2**)  Supplemental Table 2

Genes (6): MEPE, MTMR8, PAX2, PRSS50, RFC1, VOPP1
Column: 41540_2019_90_MOESM4_ESM.xlsx-BRCA_GeneSets-Unnamed_1204
Caption: of the data, the clusters of co-expression (subsequently referred to as modules, Supplemental Table **2**)  Supplemental Table 2

Genes (7): MGAM, MTMR10, PAX9, PSD3, RFC4, TAF9B, VPREB3
Column: 41540_2019_90_MOESM4_ESM.xlsx-BRCA_GeneSets-Unnamed_1205
Caption: of the data, the clusters of co-expression (subsequently referred to as modules, Supplemental Table **2**)  Supplemental Table 2

Genes (7): MGAM2, MTNR1A, PBLD, PSD4, RFESD, TANC1, VSIG4
Column: 41540_2019_90_MOESM4_ESM.xlsx-BRCA_GeneSets-Unnamed_1206
Caption: of the data, the clusters of co-expression (subsequently referred to as modules, Supplemental Table **2**)  Supplemental Table 2

Genes (6): MGAT4C, MUC2, PBX1, RFK, TAOK3, VSIG10L
Column: 41540_2019_90_MOESM4_ESM.xlsx-BRCA_GeneSets-Unnamed_1207
Caption: of the data, the clusters of co-expression (subsequently referred to as modules, Supplemental Table **2**)  Supplemental Table 2

Genes (5): PBX3, PTGER3, RFX7, TARS3, VSIR
Column: 41540_2019_90_MOESM4_ESM.xlsx-BRCA_GeneSets-Unnamed_1208
Caption: of the data, the clusters of co-expression (subsequently referred to as modules, Supplemental Table **2**)  Supplemental Table 2

Genes (5): MUC3B, PC, PTK6, RGPD5, WARS1
Column: 41540_2019_90_MOESM4_ESM.xlsx-BRCA_GeneSets-Unnamed_1209
Caption: of the data, the clusters of co-expression (subsequently referred to as modules, Supplemental Table **2**)  Supplemental Table 2

Genes (5): MUC4, PCBD2, PTP4A2, TASP1, WAS
Column: 41540_2019_90_MOESM4_ESM.xlsx-BRCA_GeneSets-Unnamed_1210
Caption: of the data, the clusters of co-expression (subsequently referred to as modules, Supplemental Table **2**)  Supplemental Table 2

Genes (7): MINK1, MUC5AC, PCDH10, PTPRN2, RHOBTB3, TBC1D8, WDFY4
Column: 41540_2019_90_MOESM4_ESM.xlsx-BRCA_GeneSets-Unnamed_1211
Caption: of the data, the clusters of co-expression (subsequently referred to as modules, Supplemental Table **2**)  Supplemental Table 2

Genes (7): MIP, MUC7, PCDH20, PTPRT, RIC8B, TBC1D12, WIPF1
Column: 41540_2019_90_MOESM4_ESM.xlsx-BRCA_GeneSets-Unnamed_1212
Caption: of the data, the clusters of co-expression (subsequently referred to as modules, Supplemental Table **2**)  Supplemental Table 2

Genes (6): MUC8, PCGF3, PTRH1, RIF1, TBC1D15, XCL1
Column: 41540_2019_90_MOESM4_ESM.xlsx-BRCA_GeneSets-Unnamed_1213
Caption: of the data, the clusters of co-expression (subsequently referred to as modules, Supplemental Table **2**)  Supplemental Table 2

Genes (6): MUC13, PCP2, PUDP, RILPL2, TBC1D19, XCL2
Column: 41540_2019_90_MOESM4_ESM.xlsx-BRCA_GeneSets-Unnamed_1214
Caption: of the data, the clusters of co-expression (subsequently referred to as modules, Supplemental Table **2**)  Supplemental Table 2

Genes (6): MUSK, PCSK4, PVALB, RIOK2, TBC1D23, XCR1
Column: 41540_2019_90_MOESM4_ESM.xlsx-BRCA_GeneSets-Unnamed_1215
Caption: of the data, the clusters of co-expression (subsequently referred to as modules, Supplemental Table **2**)  Supplemental Table 2

Genes (5): MUTYH, PXMP4, RIOX2, TBCA, XIRP1
Column: 41540_2019_90_MOESM4_ESM.xlsx-BRCA_GeneSets-Unnamed_1216
Caption: of the data, the clusters of co-expression (subsequently referred to as modules, Supplemental Table **2**)  Supplemental Table 2

Genes (5): MVK, PCYOX1L, RIPK1, TBK1, XRN1
Column: 41540_2019_90_MOESM4_ESM.xlsx-BRCA_GeneSets-Unnamed_1217
Caption: of the data, the clusters of co-expression (subsequently referred to as modules, Supplemental Table **2**)  Supplemental Table 2

Genes (6): MLANA, MYBPC3, PDE4A, PYCARD, RMDN3, TBL1XR1
Column: 41540_2019_90_MOESM4_ESM.xlsx-BRCA_GeneSets-Unnamed_1218
Caption: of the data, the clusters of co-expression (subsequently referred to as modules, Supplemental Table **2**)  Supplemental Table 2

Genes (5): MLN, MYBPH, RMND5A, TCERG1, ZAP70
Column: 41540_2019_90_MOESM4_ESM.xlsx-BRCA_GeneSets-Unnamed_1219
Caption: of the data, the clusters of co-expression (subsequently referred to as modules, Supplemental Table **2**)  Supplemental Table 2

Genes (7): MLNR, MYCL, PDE8B, PYDC1, RNASEL, TCF12, ZBED2
Column: 41540_2019_90_MOESM4_ESM.xlsx-BRCA_GeneSets-Unnamed_1220
Caption: of the data, the clusters of co-expression (subsequently referred to as modules, Supplemental Table **2**)  Supplemental Table 2

Genes (6): MMP8, PDE11A, QDPR, RNF7, TCHP, ZBP1
Column: 41540_2019_90_MOESM4_ESM.xlsx-BRCA_GeneSets-Unnamed_1221
Caption: of the data, the clusters of co-expression (subsequently referred to as modules, Supplemental Table **2**)  Supplemental Table 2

Genes (7): MMP20, MYF6, PDLIM1, RAB3D, RNF11, TCTN3, ZDHHC18
Column: 41540_2019_90_MOESM4_ESM.xlsx-BRCA_GeneSets-Unnamed_1222
Caption: of the data, the clusters of co-expression (subsequently referred to as modules, Supplemental Table **2**)  Supplemental Table 2

Genes (7): MMP25, MYH1, PDLIM5, RAB3IP, RNF13, TDP2, ZNF80
Column: 41540_2019_90_MOESM4_ESM.xlsx-BRCA_GeneSets-Unnamed_1223
Caption: of the data, the clusters of co-expression (subsequently referred to as modules, Supplemental Table **2**)  Supplemental Table 2

Genes (6): MMP26, MYH2, PDZK1, RNF14, TET2, ZNF101
Column: 41540_2019_90_MOESM4_ESM.xlsx-BRCA_GeneSets-Unnamed_1224
Caption: of the data, the clusters of co-expression (subsequently referred to as modules, Supplemental Table **2**)  Supplemental Table 2

Genes (6): MMP27, PER2, RAB5B, RNF34, TFCP2, ZNF276
Column: 41540_2019_90_MOESM4_ESM.xlsx-BRCA_GeneSets-Unnamed_1225
Caption: of the data, the clusters of co-expression (subsequently referred to as modules, Supplemental Table **2**)  Supplemental Table 2

Genes (7): MOBP, MYH7, PEX11A, RAB15, RNF111, TFDP2, ZNF280B
Column: 41540_2019_90_MOESM4_ESM.xlsx-BRCA_GeneSets-Unnamed_1226
Caption: of the data, the clusters of co-expression (subsequently referred to as modules, Supplemental Table **2**)  Supplemental Table 2

Genes (7): MOG, MYH7B, PEX11G, RAB17, RNF141, TFG, ZNF683
Column: 41540_2019_90_MOESM4_ESM.xlsx-BRCA_GeneSets-Unnamed_1227
Caption: of the data, the clusters of co-expression (subsequently referred to as modules, Supplemental Table **2**)  Supplemental Table 2

Genes (6): MOGAT2, MYH8, PFKM, RNFT1, TGOLN2, ZNF804A
Column: 41540_2019_90_MOESM4_ESM.xlsx-BRCA_GeneSets-Unnamed_1228
Caption: of the data, the clusters of co-expression (subsequently referred to as modules, Supplemental Table **2**)  Supplemental Table 2

Genes (7): MORC1, MYH13, PFN4, RAB27B, RNLS, THAP2, ZNF831
Column: 41540_2019_90_MOESM4_ESM.xlsx-BRCA_GeneSets-Unnamed_1229
Caption: of the data, the clusters of co-expression (subsequently referred to as modules, Supplemental Table **2**)  Supplemental Table 2

Genes (6): MORN1, MYH14, PGAM2, RAB28, RP2, THAP5
Column: 41540_2019_90_MOESM4_ESM.xlsx-BRCA_GeneSets-Unnamed_1230
Caption: of the data, the clusters of co-expression (subsequently referred to as modules, Supplemental Table **2**)  Supplemental Table 2

Genes (6): MPIG6B, MYH15, PGAP2, RAB30, RPAP3, THAP6
Column: 41540_2019_90_MOESM4_ESM.xlsx-BRCA_GeneSets-Unnamed_1231
Caption: of the data, the clusters of co-expression (subsequently referred to as modules, Supplemental Table **2**)  Supplemental Table 2

Genes (5): MPO, MYL1, PGLYRP2, RAB38, THAP9
Column: 41540_2019_90_MOESM4_ESM.xlsx-BRCA_GeneSets-Unnamed_1232
Caption: of the data, the clusters of co-expression (subsequently referred to as modules, Supplemental Table **2**)  Supplemental Table 2

Genes (5): MPP3, MYL2, PGPEP1, RABEP1, RPEL1
Column: 41540_2019_90_MOESM4_ESM.xlsx-BRCA_GeneSets-Unnamed_1233
Caption: of the data, the clusters of co-expression (subsequently referred to as modules, Supplemental Table **2**)  Supplemental Table 2

Genes (6): MPPED1, MYL3, PGR, RADIL, RPF1, THAP10
Column: 41540_2019_90_MOESM4_ESM.xlsx-BRCA_GeneSets-Unnamed_1234
Caption: of the data, the clusters of co-expression (subsequently referred to as modules, Supplemental Table **2**)  Supplemental Table 2

Genes (6): MPV17L, MYL10, PHACTR3, RAI2, RPGRIP1, THG1L
Column: 41540_2019_90_MOESM4_ESM.xlsx-BRCA_GeneSets-Unnamed_1235
Caption: of the data, the clusters of co-expression (subsequently referred to as modules, Supplemental Table **2**)  Supplemental Table 2

Genes (6): MROH7, MYL11, PHF20, RALGAPA2, RPIA, THUMPD3
Column: 41540_2019_90_MOESM4_ESM.xlsx-BRCA_GeneSets-Unnamed_1236
Caption: of the data, the clusters of co-expression (subsequently referred to as modules, Supplemental Table **2**)  Supplemental Table 2

Genes (6): MROH9, MYO1A, PHF21B, RALGPS1, RPL22L1, TIAL1
Column: 41540_2019_90_MOESM4_ESM.xlsx-BRCA_GeneSets-Unnamed_1237
Caption: of the data, the clusters of co-expression (subsequently referred to as modules, Supplemental Table **2**)  Supplemental Table 2

Genes (5): MS4A3, MYO7B, RAMP1, RPL36AL, TIMM23B
Column: 41540_2019_90_MOESM4_ESM.xlsx-BRCA_GeneSets-Unnamed_1239
Caption: of the data, the clusters of co-expression (subsequently referred to as modules, Supplemental Table **2**)  Supplemental Table 2

Genes (6): CIMAP3, MSH4, MYOD1, RARA, RPS23, TLK1
Column: 41540_2019_90_MOESM4_ESM.xlsx-BRCA_GeneSets-Unnamed_1242
Caption: of the data, the clusters of co-expression (subsequently referred to as modules, Supplemental Table **2**)  Supplemental Table 2

Genes (6): MSRA, MYOG, PIGB, RASEF, RPS26, TM2D1
Column: 41540_2019_90_MOESM4_ESM.xlsx-BRCA_GeneSets-Unnamed_1243
Caption: of the data, the clusters of co-expression (subsequently referred to as modules, Supplemental Table **2**)  Supplemental Table 2

Genes (5): MYOZ1, PIGG, RASSF6, RSBN1, TM2D3
Column: 41540_2019_90_MOESM4_ESM.xlsx-BRCA_GeneSets-Unnamed_1244
Caption: of the data, the clusters of co-expression (subsequently referred to as modules, Supplemental Table **2**)  Supplemental Table 2

Genes (6): MT3, MYOZ2, PIGT, RBKS, RSL24D1, TM9SF3
Column: 41540_2019_90_MOESM4_ESM.xlsx-BRCA_GeneSets-Unnamed_1245
Caption: of the data, the clusters of co-expression (subsequently referred to as modules, Supplemental Table **2**)  Supplemental Table 2

Genes (5): MT4, MYT1, PIGV, RSRC1, TMA16
Column: 41540_2019_90_MOESM4_ESM.xlsx-BRCA_GeneSets-Unnamed_1246
Caption: of the data, the clusters of co-expression (subsequently referred to as modules, Supplemental Table **2**)  Supplemental Table 2

Genes (5): MTAP, MYT1L, PIH1D2, RBM11, RSRC2
Column: 41540_2019_90_MOESM4_ESM.xlsx-BRCA_GeneSets-Unnamed_1247
Caption: of the data, the clusters of co-expression (subsequently referred to as modules, Supplemental Table **2**)  Supplemental Table 2

Genes (6): MTMR7, N4BP1, PIK3R1, RBM24, RTCA, TMED5
Column: 41540_2019_90_MOESM4_ESM.xlsx-BRCA_GeneSets-Unnamed_1248
Caption: of the data, the clusters of co-expression (subsequently referred to as modules, Supplemental Table **2**)  Supplemental Table 2

Genes (6): MTMR8, NAA11, PIP, RBM47, RTF1, TMED7
Column: 41540_2019_90_MOESM4_ESM.xlsx-BRCA_GeneSets-Unnamed_1249
Caption: of the data, the clusters of co-expression (subsequently referred to as modules, Supplemental Table **2**)  Supplemental Table 2

Genes (5): MTMR10, PIP4K2C, RBP2, RTN1, RXYLT1
Column: 41540_2019_90_MOESM4_ESM.xlsx-BRCA_GeneSets-Unnamed_1250
Caption: of the data, the clusters of co-expression (subsequently referred to as modules, Supplemental Table **2**)  Supplemental Table 2

Genes (6): MTNR1A, NAT8, PIP5KL1, RBPJ, RTN4, TMEM9B
Column: 41540_2019_90_MOESM4_ESM.xlsx-BRCA_GeneSets-Unnamed_1251
Caption: of the data, the clusters of co-expression (subsequently referred to as modules, Supplemental Table **2**)  Supplemental Table 2

Genes (5): MUC2, PJVK, REEP1, RUBCN, TMEM14A
Column: 41540_2019_90_MOESM4_ESM.xlsx-BRCA_GeneSets-Unnamed_1252
Caption: of the data, the clusters of co-expression (subsequently referred to as modules, Supplemental Table **2**)  Supplemental Table 2

Genes (5): NCAM1, PKHD1, REEP6, RWDD3, TMEM33
Column: 41540_2019_90_MOESM4_ESM.xlsx-BRCA_GeneSets-Unnamed_1253
Caption: of the data, the clusters of co-expression (subsequently referred to as modules, Supplemental Table **2**)  Supplemental Table 2

Genes (6): MUC3B, NCAM2, PKIB, RELL1, RWDD4, TMEM39A
Column: 41540_2019_90_MOESM4_ESM.xlsx-BRCA_GeneSets-Unnamed_1254
Caption: of the data, the clusters of co-expression (subsequently referred to as modules, Supplemental Table **2**)  Supplemental Table 2

Genes (6): MUC4, NCAN, PKP4, REPS2, RYBP, TMEM41B
Column: 41540_2019_90_MOESM4_ESM.xlsx-BRCA_GeneSets-Unnamed_1255
Caption: of the data, the clusters of co-expression (subsequently referred to as modules, Supplemental Table **2**)  Supplemental Table 2

Genes (6): MUC5AC, NCR1, PLA2G3, RERG, RYK, TMEM50A
Column: 41540_2019_90_MOESM4_ESM.xlsx-BRCA_GeneSets-Unnamed_1256
Caption: of the data, the clusters of co-expression (subsequently referred to as modules, Supplemental Table **2**)  Supplemental Table 2

Genes (6): MUC7, NCR2, PLA2G4F, RET, SAMD8, TMEM50B
Column: 41540_2019_90_MOESM4_ESM.xlsx-BRCA_GeneSets-Unnamed_1257
Caption: of the data, the clusters of co-expression (subsequently referred to as modules, Supplemental Table **2**)  Supplemental Table 2

Genes (5): MUC8, PLAC8L1, RETREG1, SAP30L, TLCD4
Column: 41540_2019_90_MOESM4_ESM.xlsx-BRCA_GeneSets-Unnamed_1258
Caption: of the data, the clusters of co-expression (subsequently referred to as modules, Supplemental Table **2**)  Supplemental Table 2

Genes (6): MUC13, NDST3, PLAT, RETSAT, SAR1A, TMEM59
Column: 41540_2019_90_MOESM4_ESM.xlsx-BRCA_GeneSets-Unnamed_1259
Caption: of the data, the clusters of co-expression (subsequently referred to as modules, Supplemental Table **2**)  Supplemental Table 2

Genes (6): MUSK, NDST4, PLCD3, RGL2, SAR1B, TMEM62
Column: 41540_2019_90_MOESM4_ESM.xlsx-BRCA_GeneSets-Unnamed_1260
Caption: of the data, the clusters of co-expression (subsequently referred to as modules, Supplemental Table **2**)  Supplemental Table 2

Genes (6): MUTYH, NEB, PLCD4, RGMB, SARNP, TMEM87A
Column: 41540_2019_90_MOESM4_ESM.xlsx-BRCA_GeneSets-Unnamed_1261
Caption: of the data, the clusters of co-expression (subsequently referred to as modules, Supplemental Table **2**)  Supplemental Table 2

Genes (5): MVK, NECAB2, PLCL1, RGS12, TMEM116
Column: 41540_2019_90_MOESM4_ESM.xlsx-BRCA_GeneSets-Unnamed_1262
Caption: of the data, the clusters of co-expression (subsequently referred to as modules, Supplemental Table **2**)  Supplemental Table 2

Genes (6): MYBPC3, NEFL, PLD6, RGS22, SART3, TMEM131
Column: 41540_2019_90_MOESM4_ESM.xlsx-BRCA_GeneSets-Unnamed_1263
Caption: of the data, the clusters of co-expression (subsequently referred to as modules, Supplemental Table **2**)  Supplemental Table 2

Genes (5): MYBPH, NELL1, PLEKHA6, RHBDL1, SCAMP1
Column: 41540_2019_90_MOESM4_ESM.xlsx-BRCA_GeneSets-Unnamed_1264
Caption: of the data, the clusters of co-expression (subsequently referred to as modules, Supplemental Table **2**)  Supplemental Table 2

Genes (6): MYCL, NEU2, PLEKHH1, RHBDL3, SCAPER, TMEM167A
Column: 41540_2019_90_MOESM4_ESM.xlsx-BRCA_GeneSets-Unnamed_1265
Caption: of the data, the clusters of co-expression (subsequently referred to as modules, Supplemental Table **2**)  Supplemental Table 2

Genes (5): NEU3, PLEKHS1, RHOB, SCARB2, TMEM167B
Column: 41540_2019_90_MOESM4_ESM.xlsx-BRCA_GeneSets-Unnamed_1266
Caption: of the data, the clusters of co-expression (subsequently referred to as modules, Supplemental Table **2**)  Supplemental Table 2

Genes (5): MYF6, NEUROD1, PLIN5, SCFD1, TMEM182
Column: 41540_2019_90_MOESM4_ESM.xlsx-BRCA_GeneSets-Unnamed_1267
Caption: of the data, the clusters of co-expression (subsequently referred to as modules, Supplemental Table **2**)  Supplemental Table 2

Genes (6): MYH1, NEUROD2, PLK2, RHOD, SCFD2, TMEM192
Column: 41540_2019_90_MOESM4_ESM.xlsx-BRCA_GeneSets-Unnamed_1268
Caption: of the data, the clusters of co-expression (subsequently referred to as modules, Supplemental Table **2**)  Supplemental Table 2

Genes (6): MYH2, NEUROD4, PLLP, RIBC1, SCOC, TMEM263
Column: 41540_2019_90_MOESM4_ESM.xlsx-BRCA_GeneSets-Unnamed_1269
Caption: of the data, the clusters of co-expression (subsequently referred to as modules, Supplemental Table **2**)  Supplemental Table 2

Genes (5): NEUROD6, PLPPR2, RIIAD1, SCP2, TMLHE
Column: 41540_2019_90_MOESM4_ESM.xlsx-BRCA_GeneSets-Unnamed_1270
Caption: of the data, the clusters of co-expression (subsequently referred to as modules, Supplemental Table **2**)  Supplemental Table 2

Genes (6): MYH7, NEUROG1, PLPPR3, RIMS4, SCRN3, TMOD3
Column: 41540_2019_90_MOESM4_ESM.xlsx-BRCA_GeneSets-Unnamed_1271
Caption: of the data, the clusters of co-expression (subsequently referred to as modules, Supplemental Table **2**)  Supplemental Table 2

Genes (6): MYH7B, NEUROG2, PNPLA2, RIPK3, SCYL2, TMTC3
Column: 41540_2019_90_MOESM4_ESM.xlsx-BRCA_GeneSets-Unnamed_1272
Caption: of the data, the clusters of co-expression (subsequently referred to as modules, Supplemental Table **2**)  Supplemental Table 2

Genes (6): MYH8, NFE2, PNPLA4, RMND1, SDAD1, TMX1
Column: 41540_2019_90_MOESM4_ESM.xlsx-BRCA_GeneSets-Unnamed_1273
Caption: of the data, the clusters of co-expression (subsequently referred to as modules, Supplemental Table **2**)  Supplemental Table 2

Paper: PMC6459838 (part 16 of 35)
